Paper: PMC11708124
Gene lists read by software from the paper's tables and supplementary files (Rummagene). Names were converted to human gene symbols, whatever the organism studied; row order is not kept.

Column: mmc1.xlsx-POST_HOC_STATS-Unnamed_10
Genes (6): CCND2, HOMER1, MYH7, PGAM1, PKM, SLC27A1
